Gene lists read by software from the paper's tables and supplementary files (Rummagene). Names were converted to human gene symbols, whatever the organism studied; row order is not kept.

Genes (1232): AAAS, AAGAB, AAMP, AAR2, AARD, AARS1, AARS2, ABCE1, ABCF2, ABCF3, ACAD9, ACBD6, ACIN1, ACP1, ACSL3, ACTR3, ADH5, ADIPOR2, ADNP, AGBL5, AHSA1, AIRIM, AKAP1, AKAP8, AKAP8L, AKIP1, AKIRIN1, AKIRIN2, ALG8, ALKBH1, ALKBH3, ALKBH5, AMZ2, ANAPC5, ANKLE2, ANKRD16, ANP32A, ANP32E, AP2M1, AP4M1, AP5S1, AP5Z1, APELA, APEX1, APH1A, APMAP, APOL4, APTX, ARAF, ARF1, ARF6, ARFGAP2, ARFIP2, ARHGDIA, ARHGEF18, ARID3B, ARL4A, ARL6IP6, ARL9, ARMC10, ARMC7, ASB6, ASH2L, ASNSD1, ATF4, ATF6B, ATG101, ATG3, ATG5, ATP5F1A, ATP5PB, ATP6V1E1, ATP6V1E2, ATP6V1H, ATXN10, ATXN7L3, AXIN1, B3GALNT2, B3GLCT, B4GALT3, B4GALT4, BABAM2, BAG1, BAG6, BANP, BCAS2, BCAT1, BCCIP, BET1L, BFAR, BLCAP, BLMH, BMS1, BOD1, BPNT1, BRAP, BRAT1, BRD9, BRF2, BUD13, BZW1, C12orf43, C14orf93, C17orf58, C18orf21, C2orf68, C6orf47, C8orf33, CACNB3, CAMKMT, CANT1, CAP1, CAPZA1, CAPZB, CARS1, CARS2, CASP3, CBX1, CC2D1B, CCAR2, CCDC22, CCDC43, CCDC59, CCDC71L, CCDC9, CCDC97, CCNB1IP1, CCT3, CCT7, CDAN1, CDC16, CDC26, CDK11B, CDK4, CDK5RAP2, CDK7, CDK8, CDKAL1, CDKN2C, CDV3, CEBPZ, CENPQ, CEP76, CEP78, CEP89, CFAP410, CHCHD3, CHCHD7, CHFR, CHIC2, CHODL, CHST14, CHTOP, CIAO1, CIAO2A, CIB2, CIT, CKAP5, CLCN2, CLNS1A, CLP1, CLPTM1L, CMAS, CMTR1, CNBP, CNOT10, CNTROB, COA1, COIL, COL2A1, COL9A2, COPS3, COPS4, COPS5, COPS7B, COPZ1, COQ5, COX19, COX7A2L, CPSF6, CPSF7, CRCP, CRKL, CROCC, CRTC2, CSNK1E, CSTF1, CSTF3, CTBP1, CTDP1, CUL1, CWC15, CWF19L1, CYP26A1, CYRIB, DBNL, DCAF4, DCTD, DCTN2, DCTN5, DDIT4, DDX1, DDX10, DDX18, DDX19A, DDX23, DDX31, DDX51, DDX54, DDX55, DEDD, DEK, DENR, DERA, DESI2, DFFA, DFFB, DGCR8, DHX16, DHX33, DHX35, DHX8, DHX9, DMRT3, DNAAF10, DNAJA1, DNAJA2, DNAJB6, DNAJC19, DNAJC2, DNAJC7, DNAJC8, DNMT3A, DNTTIP2, DPH5, DPY30, DRG2, DROSHA, DTD2, DTNB, DTNBP1, DUSP11, DUSP12, DUSP16, DVL2, DYNC1LI1, DYNLT1, DYNLT2B, E2F3, E2F5, E2F6, EDC3, EEF1A1, EEF1D, EEF1E1, EHD1, EHMT1, EHMT2, EI24, EID2, EIF1, EIF2AK1, EIF2B1, EIF2B2, EIF2B3, EIF2B5, EIF2D, EIF2S1, EIF2S3, EIF3D, EIF3E, EIF3H, EIF3M, EIF4G1, EIF4H, EIPR1, ELAC2, ELAVL1, ELK1, ELOA, ELP3, EMC1, EMC4, ENAH, ENC1, ENOX2, ENSA, ENTPD6, EOLA1, EOLA2, EPRS1, ERCC3, ERH, ERI1, ESPNL, ETF1, EWSR1, EXO5, EXOSC10, EXOSC9, EYA2, FAAP100, FAF1, FAHD2B, FAM220A, FAM32A, FANCF, FASTKD5, FBF1, FBXL12, FBXO5, FCF1, FGD1, FIP1L1, FKBP3, FLOT2, FLVCR1, FN3KRP, FNTA, FRG1, FTSJ3, FUNDC1, FUS, FXR1, GALNT2, GANAB, GATC, GDI2, GEMIN5, GEMIN8, GID8, GIT1, GLI2, GLMN, GLO1, GLOD4, GMEB1, GMEB2, GMPR2, GNAI3, GNL3, GNPDA1, GON7, GPATCH1, GPC2, GPC4, GPKOW, GPN1, GPN2, GPN3, GPR161, GRAMD1A, GRPEL2, GRSF1, GTF2A2, GTF2B, GTF2E1, GTF2F2, GTF2H3, GTF2H5, GTF3C2, GTF3C4, GTF3C6, GTPBP2, GTPBP8, GYG1, H1-0, H3-3B, HADH, HADHA, HARS1, HARS2, HAT1, HAUS4, HAUS6, HAX1, HCAR1, HDAC2, HDAC3, HDDC2, HEATR3, HIC2, HIKESHI, HK1, HMGB1, HMGCR, HMGCS1, HMGN1, HMGN2, HMGN4, HNRNPA0, HNRNPA1, HNRNPA2B1, HNRNPA3, HNRNPC, HNRNPD, HNRNPH2, HNRNPK, HNRNPL, HNRNPLL, HNRNPM, HNRNPR, HNRNPU, HNRNPUL2, HS6ST1, HSBP1, HSD17B7, HSP90AA1, HSP90AB1, HSP90B1, HSPA14, HSPA4, HSPA5, HSPA8, HSPD1, HSPH1, HTRA2, HYOU1, IAH1, ICMT, IDH1, IDI1, IFT20, IFT25, IFT52, IFT56, IK, IKBKG, ILF3, ILKAP, ILRUN, IMMP1L, IMMT, ING1, ING2, INO80C, INPP5E, INSIG1, INTS1, INTS14, INTS15, INTS5, INTS8, INTS9, IP6K2, IPO5, IQCB1, IQCC, ISCA2, ISG20L2, ITGB1BP1, IWS1, JARID2, JMJD6, JOSD1, JPH1, KANSL2, KAT14, KATNA1, KATNB1, KCMF1, KCNQ4, KCNS1, KDM2B, KDM4A, KDM5C, KGD4, KHDRBS1, KHSRP, KIF7, KLC2, KLHL12, KMT5A, KPNB1, KRI1, KXD1, L3MBTL2, LAP3, LAS1L, LBR, LEMD2, LIG3, LIMK1, LIMK2, LIPT2, LLPH, LMAN2L, LMO4, LPCAT1, LRPPRC, LRRC41, LRRC42, LRRC8D, LRWD1, LSM1, LSM12, LSM14B, LSM6, LSM8, LSS, LTO1, LTV1, LYSET, LYSMD1, LYSMD4, MACROH2A2, MAD2L1BP, MAEA, MAGEF1, MAIP1, MAK16, MAP7D2, MAPKAP1, MAPKAPK2, MAPKAPK5, MAPRE1, MARCKSL1, MATN4, MCMBP, MCRS1, MCTS1, MCUR1, MDH1, ME1, MED10, MED19, MED20, MED26, MED28, MED6, MESD, METAP1, METAP2, METTL13, METTL17, METTL18, METTL2A, METTL2B, METTL5, MEX3A, MFAP1, MIMS2, MKRN1, MKS1, MMADHC, MNAT1, MOCS3, MORC2, MORF4L1, MORF4L2, MOSPD1, MPHOSPH10, MPZL1, MRPL1, MRPL30, MRPL32, MRPL33, MRPL35, MRPL44, MRPL45, MRPL49, MRPL50, MRPL9, MRPS10, MRPS11, MRPS18A, MRPS22, MRPS23, MRPS27, MRPS28, MRPS30, MRPS6, MRPS9, MRS2, MSANTD3, MSH6, MTA3, MTCH2, MTFMT, MTFR1, MTG2, MTIF2, MTPAP, MTRES1, MTRFR, MTX1, MTX2, MUL1, MUS81, MZT1, N4BP3, NAA20, NAA50, NAB2, NAE1, NAIF1, NAP1L1, NAP1L4, NARS2, NAT9, NCBP1, NCBP2, NCK2, NCOA5, NDUFA10, NDUFAF2, NDUFAF4, NDUFAF6, NDUFAF7, NDUFB5, NDUFS4, NECAP2, NELFA, NEMP1, NETO2, NFYC, NGDN, NKRF, NLN, NMT1, NOA1, NOL11, NOL6, NOL7, NOL9, NOLC1, NOM1, NONO, NOP58, NPM1, NPRL3, NRAS, NRBF2, NRBP1, NRDC, NRF1, NSFL1C, NSMCE4A, NSUN2, NTAN1, NTAQ1, NUCLEOLIN, NUDT19, NUFIP1, NUP133, NUP205, NUP35, NUP43, NUP50, NUP54, NUP88, NVL, NXT2, NYNRIN, OAT, ODC1, ODF2, OGFOD1, OLA1, OSER1, OTUD5, OXA1L, OXSM, P4HA1, PACC1, PAGR1, PAIP1, PAK1IP1, PALB2, PANK4, PARN, PARP1, PARP2, PARS2, PATZ1, PAXIP1, PBDC1, PCGF6, PCID2, PDCD10, PDCD2, PDCD7, PDCL3, PDHB, PDHX, PDXK, PELP1, PES1, PEX5, PFDN1, PFKFB4, PFKL, PGAM1, PGK1, PGM1, PHF13, PIGC, PIGW, PIGX, PIP4P1, PITHD1, PITPNB, PKNOX1, PLAA, PLCG1, PLD6, PLEKHM2, PLGRKT, PLIN3, PLK3, PLPP6, PLRG1, PLSCR1, PMPCB, PNPT1, POC5, POLA1, POLB, POLR1A, POLR1B, POLR1E, POLR2C, POLR2K, POLR3B, POLR3C, POLR3F, PPAT, PPID, PPM1J, PPP1CC, PPP1R8, PPP3R1, PRCC, PRDM15, PRDX6, PREB, PRELID3B, PRKAG1, PRKD2, PRKDC, PRMT5, PRMT6, PRMT7, PRPF19, PRPF3, PRPF38A, PRPS1, PRPSAP1, PRUNE1, PSMC1, PSMC2, PSMD1, PSMD10, PSMD12, PSMD14, PSMD4, PSMD6, PSMD7, PSME3, PSMF1, PSMG2, PSPC1, PTCD3, PTGES3, PTP4A2, PUS3, PWP1, PYGO2, QSOX2, R3HDM1, RAB1B, RAB35, RAB40C, RABGGTA, RAC1, RAD1, RAD21, RAD23A, RAD23B, RAD51B, RAD51C, RALA, RAMAC, RARS1, RARS2, RBBP7, RBFA, RBM12, RBM14, RBM15B, RBM17, RBM19, RBM28, RBM3, RBM8A, RBMX, RCL1, RCN2, RDH14, RELA, REPS1, RER1, RETREG3, REXO2, RFT1, RHEB, RHOA, RIC8A, RIOX2, RITA1, RMI1, RMND5B, RNF10, RNF114, RNF121, RNF122, RNF138, RNF168, RNF19B, RNF212, RNF34, RNF8, RPA1, RPA2, RPAP3, RPF1, RPF2, RPL7L1, RPUSD4, RRAGC, RRAS2, RRP15, RRP8, RSL1D1, RSL24D1, RTCA, RTCB, RTL10, RTN4IP1, RTRAF, RXRA, RXRB, RXYLT1, SAFB, SAMM50, SAP30BP, SARS1, SART3, SAYSD1, SBK1, SCAMP3, SCAP, SCML2, SCNM1, SDHAF3, SEC11A, SEC23B, SEH1L, SELENOF, SELENOI, SEMA4C, SENP1, SEPHS1, SEPTIN9, SERBP1, SESN2, SET, SETD6, SETMAR, SF1, SF3A3, SF3B2, SF3B3, SFPQ, SFSWAP, SH3BP5L, SHC1, SHLD1, SHQ1, SHROOM2, SINHCAF, SIRAL2, SIX1, SIX4, SKA2, SKIC2, SKIC8, SKP1, SLC20A1, SLC25A17, SLC25A22, SLC25A3, SLC31A1, SLC35A4, SLC35B1, SLC35D4, SLC35G1, SLC35H1, SLC3A2, SLC44A2, SLC45A4, SLC67A2, SLC68A1, SLC6A4, SLC71A2, SLC75A1, SLC7A11, SMARCA4, SMARCAL1, SMARCB1, SMARCC1, SMARCD1, SMC1A, SMG9, SMIM12, SMIM19, SMN1, SMS, SMU1, SMYD2, SMYD3, SMYD5, SNAP47, SNAPC1, SNAPC5, SNAPIN, SND1, SNIP1, SNRNP40, SNUPN, SNW1, SNX11, SNX12, SNX8, SOSTDC1, SOX12, SOX4, SPATA33, SPG21, SPMIP5, SPPL3, SPTSSA, SREBF1, SRP68, SRPRB, SRSF1, SRSF10, SRSF3, SRSF4, SRSF7, SRSF9, SSB, SSBP3, SSBP4, SSRP1, STARD3, STARD7, STEEP1, STK11IP, STMP1, STRAP, STRBP, STT3A, STX18, STX5, STX6, SUB1, SUMO1, SUMO2, SUMO3, SUPT16H, SUPT5H, SURF4, SURF6, SVBP, SYAP1, SYMPK, TAB1, TADA2A, TAF12, TAF13, TAF15, TAF5L, TAF6L, TAMM41, TARDBP, TATDN1, TATDN2, TBC1D10A, TBCA, TBCD, TBL2, TBP, TBPL1, TCF7L1, TCP1, TDG, TDP2, TDRKH, TEFM, TESK1, TESK2, TEX10, TFB1M, TFCP2, TFG, TGS1, THAP11, THRAP3, THUMPD2, TIMM17A, TIMM21, TIMM9, TIMMDC1, TIPRL, TJAP1, TLE3, TMA16, TMCO6, TMEM109, TMEM126A, TMEM14B, TMEM165, TMEM179B, TMEM18, TMEM183A, TMEM185A, TMEM185B, TMEM186, TMEM216, TMEM237, TMEM69, TMEM81, TMSB15A, TMX2, TNIP2, TNPO3, TOMM20, TOMM22, TOP3A, TOR1A, TOR1B, TOX4, TP53RK, TPGS2, TRA2B, TRAF3IP2, TRAFD1, TRAP1, TRAPPC14, TRAPPC3, TRIM26, TRIM27, TRIM32, TRIM65, TRIOBP, TRIT1, TRMT5, TRMT6, TRPC4AP, TSEN15, TSG101, TSLIG3A, TSN, TSNARE1, TSPAN14, TSPAN17, TSR1, TSSK6, TTC1, TTC23, TTC27, TTC9C, TTI1, TTI2, TUBGCP2, TXLNA, TXNDC9, TXNL4B, TXNRD1, TXNRD3, TYW2, U2AF2, UBA1, UBA2, UBAC2, UBB, UBC, UBE2A, UBE2D2, UBE2F, UBE2N, UBE2O, UBE2Q1, UBE2R2, UBE2V2, UBE2Z, UBE3C, UBFD1, UBIAD1, UBOX5, UBQLN1, UBTF, UBXN2A, UIMC1, ULBP1, UNC119, UNC45A, UPF1, UPF3B, UQCC6, USF1, USP1, USP21, USP28, USP39, USP5, USP7, UTP11, UTP15, UTP18, UTP25, UTP3, UTP4, VANGL2, VARS1, VBP1, VCP, VDAC1, VHL, VKORC1L1, VMA12, VPS16, VPS29, VPS33A, VPS37C, VPS51, VPS72, VRK3, VSIG10, WARS2, WBP11, WDCP, WDR1, WDR3, WDR33, WDR43, WDR45B, WDR46, WDR55, WDR70, WDR75, WEE1, WHR1, WIPI2, WNT3, WNT5B, WRNIP1, WTAP, XKR8, XPO1, XPO6, XRCC4, XRCC5, XRCC6, XYLT2, YAE1, YEATS4, YKT6, YTHDF1, YTHDF2, YWHAB, YWHAE, YWHAG, YWHAQ, YWHAZ, ZBTB12, ZBTB22, ZBTB39, ZBTB9, ZC3H15, ZC3H18, ZCCHC17, ZCCHC3, ZCCHC9, ZDHHC3, ZFP41, ZFPL1, ZFYVE19, ZGRF1, ZMAT2, ZNF101, ZNF133, ZNF16, ZNF200, ZNF202, ZNF212, ZNF213, ZNF232, ZNF239, ZNF263, ZNF282, ZNF286A, ZNF3, ZNF341, ZNF343, ZNF398, ZNF414, ZNF416, ZNF473, ZNF485, ZNF500, ZNF517, ZNF572, ZNF622, ZNF672, ZNF696, ZNF7, ZNF707, ZNF74, ZNF764, ZNF77, ZNF783, ZNF786, ZNF830, ZNHIT3, ZPR1, ZSCAN2, ZSWIM1, ZSWIM3, ZSWIM9, ZW10
Column: 13062_2025_598_MOESM2_ESM.xlsx-Table_S7_cluster_genes_PanCan-clst_19

Genes (58): ACTA1, ACTA2, ACTC1, ACTG2, AOC3, ASB2, ASB5, C1QTNF7, CACNA1H, CASQ2, CHRDL2, CKM, CNN1, CPED1, CSRP1, DES, FILIP1L, FLNC, FOXF1, GREM2, HMCN2, HSPB6, HSPB7, IGF1, IL17B, IRAG1, ITGA8, JPH2, KCNMB1, LMOD1, MYH11, MYL1, MYL11, MYL2, MYL9, MYLK, MYOC, MYOCD, MYOG, NEXN, NTF3, OGN, PDLIM3, PGM5, PLN, POPDC2, PPP1R14A, SGCA, SMCO4, SMOC2, SMPX, SYNPO2, TAGLN, TCF21, TPM1, TPM2, TSPAN2, WFDC1
Column: 13062_2025_598_MOESM2_ESM.xlsx-Table_S7_cluster_genes_PanCan-clst_20

Genes (63): ADRA2C, ATP6V1B1, CCDC148, CCDC187, CDKL2, CITED1, CLDN10, CLDN16, CLDN9, CNTN6, COL4A3, COL4A4, CRYGN, CTCFL, CTSB, DAPK2, DCSTAMP, ERFE, FGF18, FOLR1, FSCN2, GABRB2, GMNC, IGSF1, ITGB3, KCNJ15, KCNJ16, KCNK15, KLHL14, KRT27, LCN12, LRRK2, MYL4, NPC2, OBP2A, PALM3, PAX8, PNOC, PTCHD4, RAPGEF3, RGL3, RSPO1, RTL4, RXRG, S100A1, S100A5, SCGB1D1, SCGB1D2, SLC26A4, SLC26A7, SOX17, SPMIP8, SRL, ST3GAL5, TCERG1L, TG, TMEM215, TPO, TRPC5, TSHR, WDR86, WT1, ZCCHC12
Column: 13062_2025_598_MOESM2_ESM.xlsx-Table_S7_cluster_genes_PanCan-clst_22

Genes (2026): AASDH, AASDHPPT, ABCA1, ABCB7, ABCC5, ABCD3, ABCG1, ABHD13, ABHD15, ABHD17B, ABHD5, ABITRAM, ABLIM1, ABRAXAS2, ACAD8, ACADM, ACOT13, ACOT9, ACOX1, ACOX3, ACSL1, ACTR10, ACTR2, ACTR6, ACTR8, ACVR1, ACVR1C, ACVR2A, ACVR2B, ADAM10, ADAMTS18, ADAMTS3, ADD3, ADGRG6, ADIPOR1, ADK, ADO, ADPRHL1, ADPRM, ADSS2, AFAP1L2, AFF3, AFTPH, AGA, AGFG1, AGGF1, AGK, AGPAT5, AGPS, AHI1, AHR, AIDA, AIMP1, AK3, AK6, AKAP5, AKAP7, ALAD, ALCAM, ALDH1A2, ALDH3A2, ALDH5A1, ALDH9A1, ALG10B, ALG2, ALG9, ALKBH8, AMD1, AMN1, AMOT, ANAPC13, ANAPC16, ANGEL2, ANK3, ANKH, ANKMY2, ANKRA2, ANKRD13C, ANKRD34B, ANKRD46, ANKRD49, ANKRD50, ANO10, AP2B1, AP3M2, AP3S1, AP4S1, APH1B, API5, APIP, APLP2, APPBP2, APPL1, ARB2A, ARF4, ARFGAP3, ARFIP1, ARHGAP10, ARHGAP18, ARHGAP19, ARHGAP21, ARHGAP28, ARHGEF12, ARHGEF3, ARID4B, ARL1, ARL13B, ARL15, ARL5A, ARL6, ARL6IP1, ARL8B, ARMC1, ARMC8, ARMCX5, ARRDC3, ARSK, ARV1, ASB3, ASB7, ASB8, ASCC1, ASF1A, ASTE1, ATAD1, ATF1, ATF2, ATF6, ATG10, ATG12, ATG13, ATG16L1, ATG4A, ATG4C, ATL2, ATL3, ATMIN, ATP11B, ATP13A3, ATP2C1, ATP6AP2, ATP6V1C1, ATP6V1G1, ATPSCKMT, ATR, ATXN7L3B, AUTS2, AZI2, AZIN1, B3GALNT1, B3GNT2, B3GNT5, BAG2, BAG5, BASP1, BAZ1B, BBOF1, BBS10, BBS4, BBS7, BCDIN3D, BCL10, BCL2, BCL2L11, BCL6, BCL7A, BCLAF1, BDNF, BET1, BICD1, BICD2, BIRC2, BIVM, BLOC1S2, BLOC1S5, BLOC1S6, BLZF1, BMI1, BMP5, BMP6, BMPR1A, BMPR2, BNIP2, BNIP3L, BPGM, BRCC3, BRD2, BRD7, BRD8, BRMS1L, BROX, BSDC1, BTBD1, BTBD10, BTBD3, BTBD8, BTF3L4, BTG2, BTRC, C10orf88, C11orf58, C15orf40, C17orf75, C19orf44, C1D, C1GALT1C1, C1QTNF3, C1RL, C1orf21, C22orf39, C2CD2, C2orf42, C2orf69, C3orf38, C4orf33, C5orf15, C5orf24, C6orf120, C6orf62, C9orf78, CA13, CAAP1, CACHD1, CACNA2D2, CACUL1, CALCOCO1, CALCOCO2, CAMK1D, CAND1, CANX, CAPN7, CAPRIN1, CAPRIN2, CAPZA2, CARD6, CARNMT1, CASC3, CASD1, CASP7, CAST, CBFB, CBLL1, CBR4, CBX5, CCDC112, CCDC121, CCDC122, CCDC126, CCDC174, CCDC186, CCDC25, CCDC28A, CCDC50, CCDC6, CCDC90B, CCDC91, CCND2, CCNDBP1, CCNG1, CCNG2, CCNI, CCNT1, CCNT2, CCNY, CCNYL1, CCP110, CCZ1, CD164, CD2AP, CD44, CD46, CD47, CD58, CDADC1, CDC23, CDC27, CDC37L1, CDC40, CDC42, CDC42EP3, CDC42SE1, CDC42SE2, CDC50A, CDC5L, CDC73, CDKN2AIP, CDNF, CDR2, CEBPZOS, CEMIP2, CENPC, CEP120, CEP162, CEP19, CEP20, CEP41, CEP44, CEP63, CEP70, CEPT1, CERS5, CETN3, CFAP418, CFAP97, CGGBP1, CHIC1, CHMP2B, CHMP5, CHMP7, CHRM3, CHST2, CHUK, CHURC1, CIBAR1, CIPC, CIRSR, CLCN6, CLDN12, CLDND1, CLINT1, CLIP1, CLN8, CLOCK, CLPX, CLUL1, CMPK1, CMTM6, CMTR2, CMYA5, CNEP1R1, CNIH1, CNOT2, CNOT6, CNOT6L, CNOT7, CNOT8, CNTLN, CNTN4, COA5, COBLL1, COG3, COG5, COL4A5, COMMD10, COMMD2, COMMD8, COPB1, COPB2, COPS2, COPS8, COQ7, COX11, COX15, COX16, COX18, CPAMD8, CPD, CPEB2, CPNE3, CPNE8, CPSF2, CRBN, CREB1, CREG1, CRIPT, CRNKL1, CROT, CRY1, CRYBG1, CRYZL1, CS, CSDE1, CSNK1G3, CSNK2A1, CSRNP2, CSTF2T, CTBP2, CTDSPL2, CTNNAL1, CTNND1, CTPS2, CTR9, CTTNBP2NL, CUL2, CUL4A, CUL4B, CUL5, CUTC, CWC22, CWC27, CWF19L2, CXorf38, CYBRD1, CYFIP2, CYP20A1, CYSLTR2, DARS1, DAZAP2, DBR1, DBT, DCAF10, DCAF17, DCAF6, DCBLD2, DCLRE1A, DCP1B, DCPH1, DCTN6, DCUN1D1, DCUN1D4, DDI2, DDX19B, DDX21, DDX24, DDX3X, DDX42, DDX46, DDX5, DDX50, DDX59, DDX6, DEGS1, DENND10, DENND1B, DENND6A, DERL1, DERL2, DGKH, DHTKD1, DHX15, DHX29, DHX32, DHX36, DHX40, DHX57, DIAPH1, DIPK2A, DMAC2L, DNAAF2, DNAAF9, DNAJB12, DNAJB4, DNAJC1, DNAJC10, DNAJC21, DNAJC24, DNAJC25, DNAJC28, DNAJC3, DNAL1, DNM1L, DNMBP, DOCK7, DOCK9, DORIP1, DPH3, DPH6, DPY19L1, DPY19L3, DPY19L4, DRAM2, DRC9, DSE, DST, DTWD1, DTWD2, DUSP19, DUSP22, DUSP6, DYNC1I2, DYNC2LI1, DZANK1, EAPP, EBAG9, ECD, ECHDC1, ECPAS, EDEM1, EEA1, EEF1AKMT3, EFCAB7, EFHC1, EFR3A, EGF, EHBP1, EIF1AX, EIF2A, EIF2AK4, EIF3J, EIF4A2, EIF4B, EIF4E, EIF4EBP2, EIF4G2, EIF5, EIF5A2, ELAC1, ELF1, ELF2, ELK3, ELL2, ELMOD2, ELOVL5, ELP2, EMC2, EMC7, EML4, ENTPD5, ENTPD7, EOGT, EPC2, EPN2, ERAP1, ERBIN, ERGIC1, ERGIC2, ERLEC1, ERLIN1, ERLIN2, ERMP1, ERO1A, ERP44, ESCO1, ESD, ESYT1, ESYT3, ETAA1, ETFA, ETNK1, EXD2, EXOC1, EXOC4, EXOC5, EXOC6, EXOSC6, EXTL2, EZH1, FAF2, FAIM, FAM114A2, FAM117B, FAM120A, FAM120AOS, FAM120B, FAM135A, FAM13A, FAM149B1, FAM161A, FAM177A1, FAM185A, FAM204A, FAM20B, FAM217B, FAM234B, FAM241A, FAM76A, FAM8A1, FAM91A1, FANCL, FAS, FASTKD2, FASTKD3, FBXL3, FBXL4, FBXO21, FBXO22, FBXO28, FBXO3, FBXO32, FBXO33, FBXO34, FBXO38, FBXO4, FBXO9, FBXW2, FBXW7, FCHO2, FDX1, FECH, FEM1C, FEZ2, FGD6, FGF13, FGFR1OP2, FGFR2, FKBP14, FMNL2, FMNL3, FMR1, FNBP1L, FOCAD, FOSL2, FOXC1, FOXO1, FOXO3, FPGT, FRAS1, FREM1, FREM2, FRMD4B, FUT8, FYTTD1, G2E3, G3BP1, GABPA, GALK2, GALNT1, GALNT7, GATAD1, GBA2, GBP3, GCA, GCFC2, GCLC, GCLM, GDE1, GFM2, GFPT1, GGA2, GGNBP2, GGPS1, GIN1, GINM1, GKAP1, GLB1, GLCCI1, GLRX2, GLUD2, GLYATL2, GMCL1, GMFB, GNAI1, GNB4, GNPAT, GNPDA2, GOLGA5, GOLIM4, GOLPH3, GOLPH3L, GOLT1B, GOPC, GORAB, GOSR2, GPALPP1, GPATCH2, GPBP1, GPBP1L1, GPD1L, GPD2, GPR180, GRIPAP1, GRPR, GSKIP, GSPT1, GSR, GSTCD, GTF2A1, GTF2H1, GTF2IRD2B, GTF3C3, GTPBP10, GUF1, GXYLT1, GZF1, HACD2, HACL1, HADHB, HARBI1, HBS1L, HDAC9, HDGFL3, HDIP1, HECTD2, HELQ, HEMK2, HERC4, HERPUD2, HEXIM1, HHAT, HHIP, HHIPL2, HIBCH, HIF1A, HINFP, HINT3, HLCS, HMGN3, HMGN5, HNRNPA1L2, HNRNPDL, HNRNPH3, HOMER1, HOMEZ, HOXC12, HP1BP3, HPF1, HS2ST1, HS6ST2, HSD17B4, HSDL1, HSDL2, HSPA13, HSPA4L, HTATSF1, IARS1, IBTK, ICA1L, ICE1, ICE2, IDE, IER3IP1, IFI16, IFNAR1, IFNGR1, IFNGR2, IFT122, IFT38, IFT46, IFT54, IFT57, IFT70A, IFT74, IFT81, IFT88, IKBIP, IKZF2, IKZF5, IL13RA1, IL7, IMPA1, IMPACT, INCA1, ING3, INIP, INPP1, INPP4B, INPP5F, INSIG2, INTS10, INTS12, INTS6, INTU, IPO11, IPO7, IPO8, IQCE, IQCJ-SCHIP1, IQGAP1, IRAK1BP1, IRAK2, IRAK4, IREB2, IRF2, IRF2BP2, IRX3, IRX5, ISOC1, ITGAV, JADE1, JADE3, JHY, JKAMP, JRKL, KAT2B, KATNAL2, KATNBL1, KBTBD11, KBTBD2, KBTBD7, KCTD10, KCTD18, KCTD3, KCTD9, KDM3A, KDM7A, KIAA0040, KIAA1143, KIAA1586, KICS2, KIF1B, KIF2A, KIF5B, KIFBP, KITLG, KLF10, KLF3, KLF4, KLHDC1, KLHDC2, KLHL2, KLHL23, KLHL27, KLHL28, KLHL7, KLHL9, KMT5B, KPNA3, KPNA4, KPNA5, KRABD4, KRABD5, KRCC1, KRR1, KTN1, KYAT3, L2HGDH, L3MBTL3, LACC1, LACTB, LAMP2, LAMTOR3, LAPTM4A, LARP1B, LARP4, LARP7, LATS1, LCLAT1, LCMT2, LDAH, LDLRAD4, LEMD3, LEO1, LEPROT, LEPROTL1, LGALS8, LGI2, LIAS, LIMA1, LIMS1, LIN52, LIN7C, LINS1, LITAF, LMAN1, LMBR1, LNPK, LNX1, LNX2, LOXL4, LPAR6, LPGAT1, LPP, LRP12, LRP6, LRRC27, LRRC40, LRRC56, LRRC57, LRRC8A, LRRFIP1, LRTOMT, LSM11, LSM14A, LTA4H, LTN1, LXN, LYRM2, LYRM7, LYSMD3, LZIC, LZTFL1, MACO1, MACROD2, MAGI3, MAGT1, MALT1, MAN2A1, MANEA, MAP10, MAP2K1, MAP2K4, MAP3K13, MAP3K2, MAP3K4, MAP4K3, MAP4K5, MAPDA, MAPK8, MAPK9, MARCHF5, MARCHF7, MARK2, MARS2, MAT2B, MATCAP2, MBD2, MBD4, MBIP, MBNL1, MBNL2, MBOAT2, MBTPS2, MCCC1, MCCC2, MCEE, MCFD2, MCM9, MDFIC, MDM2, MEAF6, MED21, MED23, MED31, MED4, MED7, MERTK, METTL14, METTL15, METTL16, METTL24, METTL25, METTL4, METTL6, METTL9, MEX3C, MFF, MFN1, MFSD1, MFSD11, MFSD6, MFSD8, MIA2, MIA3, MICA, MICOS10, MICU1, MICU2, MIER3, MIMS1, MINDY3, MINPP1, MIOS, MIS12, MKKS, MKRN2, MLH1, MLH3, MLLT3, MMAA, MMUT, MNS1, MOB1B, MOB3C, MOB4, MPI, MPP3, MR1, MRFAP1L1, MRPL19, MRPL42, MRPS14, MRPS31, MSANTD4, MSH3, MSI2, MTARC1, MTDH, MTERF1, MTERF2, MTERF4, MTHFSD, MTIF3, MTMR1, MTMR10, MTMR2, MTMR6, MTNAP1, MTO1, MTPN, MTREX, MTRF1L, MTRR, MTSS1, MTUS1, MTX3, MYD88, MYH9, MYO3A, NAA15, NAA30, NAA35, NAALADL2, NAB1, NADK2, NAF1, NAPEPLD, NAPG, NARS1, NAT1, NBN, NBR1, NCK1, NCOA4, NCOA7, NDNF, NDRG3, NDUFAF1, NDUFAF5, NEDD4, NEK7, NEMP2, NEURL1B, NFE2L2, NFIA, NFIL3, NFKB1, NFS1, NFU1, NFXL1, NFYB, NHS, NIBAN1, NINL, NIPAL2, NIPAL3, NIPSNAP2, NIPSNAP3A, NKAP, NKAPD1, NLK, NMD3, NME7, NMNAT1, NMT2, NOAZFP, NOC3L, NPEPPS, NR1D2, NRIP1, NSA2, NSL1, NSRP1, NSUN3, NT5C3A, NT5DC1, NTPCR, NUB1, NUBPL, NUCB2, NUCKS1, NUDCD3, NUDT21, NUDT4, NUDT9, NUP153, NUP160, NUP58, OARD1, OBI1, OCIAD1, ODF2L, ODR4, OGG1, OPHN1, ORC4, OSBPL9, OSGEPL1, OSGIN2, OSTF1, OTUD1, OTUD6B, OTULINL, OXCT1, OXSR1, P2RY1, PABIR1, PABPC4L, PACRGL, PAFAH1B2, PAFAH2, PAIP2, PAIP2B, PAK1, PALS1, PANK2, PANX1, PAPOLA, PAPOLG, PAPSS1, PAQR3, PARG, PARP16, PARP4, PBX1, PCDHGA6, PCDHGA7, PCGF5, PCMT1, PCMTD1, PCMTD2, PCNP, PCNX2, PCSK5, PCYOX1L, PDCD4, PDCL, PDGFC, PDIK1L, PDP2, PDS5B, PDSS2, PDZD2, PELI1, PER1, PEX1, PEX11B, PEX12, PEX13, PEX19, PEX2, PEX3, PEX7, PGAP1, PGBD1, PGGT1B, PGM2, PGM2L1, PGM3, PGPEP1, PHAX, PHEX, PHF10, PHF14, PHF2, PHF20, PHF6, PHKA1, PHKB, PHOSPHO2, PI4K2B, PIBF1, PIGF, PIGH, PIGK, PIGN, PIGP, PIGV, PIP5K1A, PIP5KL1, PITPNA, PITRM1, PKIB, PKN2, PKP4, PLAG1, PLCE1, PLCH1, PLEKHA1, PLEKHF2, PLEKHG1, PLEKHH1, PLPBP, PLPP5, PM20D2, PNP, PNRC1, PNRC2, POC1B, POFUT2, POGK, POGLUT1, POGLUT3, POLI, POLR1F, POLR2M, POT1, PPA2, PPHLN1, PPIG, PPIL3, PPIL4, PPM1A, PPM1B, PPM1D, PPP1CB, PPP1R10, PPP1R12A, PPP1R15B, PPP1R2, PPP1R21, PPP1R3D, PPP2CA, PPP2R1B, PPP2R2A, PPP2R2D, PPP2R3C, PPP2R5A, PPP2R5C, PPP3CA, PPP3CB, PPP4R2, PPP4R3A, PPP4R3B, PPP6C, PPP6R3, PPT1, PPTC7, PRDX3, PRICKLE1, PRIMPOL, PRKAA1, PRKAB1, PRKCH, PRKCI, PRKD3, PRKG2, PRLR, PRMT3, PRMT9, PROB1, PROSER1, PRPF18, PRPF40A, PRPF40B, PRPSAP2, PRR5L, PRRC1, PSD3, PSIP1, PSMC6, PTCD2, PTEN, PTPDC1, PTPN13, PTTG1IP, PUM2, PURB, PUS10, PWWP2A, PWWP3B, PXYLP1, PYROXD1, QNG1, QTMAN, R3HCC1L, RAB10, RAB11A, RAB12, RAB14, RAB18, RAB1A, RAB21, RAB22A, RAB23, RAB27B, RAB28, RAB2A, RAB31, RAB33B, RAB3GAP1, RAB3IP, RAB4A, RAB5A, RAB5B, RAB6A, RAB6D, RAB9A, RABGAP1, RABL2B, RABL3, RAD17, RALB, RANBP2, RANBP6, RAP1A, RAP1B, RAP1GDS1, RARB, RASSF9, RBAK, RBBP5, RBBP9, RBM11, RBM18, RBM22, RBM23, RBM24, RBM27, RBM48, RBM4B, RBM7, RBMXL1, RBSN, RCBTB1, RCBTB2, RCHY1, RDH10, RDX, REEP3, REV1, RFC1, RFK, RFX2, RFX3, RGS2, RHBDD1, RHOBTB3, RHOQ, RHOT1, RIC8B, RIN2, RINT1, RIOK2, RIOK3, RIT1, RLF, RLIG1, RLN2, RMDN1, RMDN2, RMND1, RMND5A, RMP64, RNF103, RNF11, RNF115, RNF13, RNF135, RNF139, RNF141, RNF144B, RNF145, RNF146, RNF149, RNF170, RNF185, RNF2, RNF20, RNF216, RNF217, RNF227, RNF4, RNF6, RO60, RP2, RPE, RPGRIP1L, RPP14, RPRD1A, RPRD1B, RPS6KB1, RRAGB, RRM2B, RRN3, RSBN1, RSBN1L, RSPH3, RSPRY1, RSRC1, RSRC2, RSU1, RTL6, RTN4RL1, RUFY1, RWDD1, RWDD2B, RWDD4, RYBP, RYK, SACM1L, SAMD13, SAMD15, SAMD9, SAMTOR, SANBR, SAP18, SAP30, SAP30L, SAR1A, SARM1, SAV1, SAXO6, SBSPON, SC5D, SCAF11, SCAMP1, SCCPDH, SCFD1, SCFD2, SCML1, SCP2, SCPEP1, SCRN3, SCYL2, SCYL3, SDAD1, SDCCAG8, SDE2, SDHD, SDK1, SEC22A, SEC22B, SEC22C, SEC23IP, SEC24A, SEC24D, SEC61A2, SEC62, SEC63, SEMA3D, SEMA3E, SENP2, SENP5, SENP6, SENP7, SEPSECS, SEPTIN2, SEPTIN7, SERINC3, SERP1, SERPINB6, SERTAD2, SERTAD4, SETD3, SETD9, SF3B1, SFMBT1, SFR1, SFT2D1, SFXN1, SGK3, SGMS1, SGMS2, SGPL1, SH3BGRL, SH3GLB1, SH3PXD2A, SH3YL1, SHLD2, SHLD3, SHOC2, SIDT1, SIMC1, SIRAL1, SIRT1, SIRT5, SKIC3, SKIL, SLAIN2, SLC10A7, SLC16A14, SLC19A2, SLC24A3, SLC25A12, SLC25A14, SLC25A16, SLC25A24, SLC25A36, SLC27A6, SLC30A1, SLC30A5, SLC30A6, SLC30A7, SLC30A9, SLC33A1, SLC35A1, SLC35A3, SLC35B3, SLC35B4, SLC35D1, SLC35F5, SLC38A1, SLC38A2, SLC38A6, SLC39A10, SLC39A6, SLC39A8, SLC39A9, SLC40A1, SLC41A1, SLC4A1AP, SLC5A3, SLC9A1, SLFN5, SLK, SLU7, SMAD1, SMAD2, SMAD4, SMAD5, SMARCA5, SMARCAD1, SMC5, SMIM10L1, SMIM13, SMIM15, SMIM30, SMIM7, SMN2, SMNDC1, SMURF2, SNAP23, SNAP29, SNAPC3, SNRNP27, SNRPD3, SNTB2, SNX1, SNX14, SNX16, SNX2, SNX25, SNX3, SNX4, SNX6, SOAT1, SOCS2, SOCS4, SOCS5, SOCS6, SORT1, SP1, SP3, SP4, SPAG1, SPAG17, SPAG6, SPAG9, SPATA24, SPATA7, SPATS2, SPCS2, SPCS3, SPECC1L, SPESP1, SPIDR, SPIN1, SPIN3, SPIN4, SPOP, SPOPL, SPPL2A, SPRED1, SPRED2, SPRTN, SPTBN5, SPTLC1, SPTY2D1, SRBD1, SRD5A1, SRFBP1, SRP54, SRP72, SRP9, SRPK2, SRSF6, SS18, SSR1, SSR3, ST13, STAG2, STAM2, STAMBP, STAT6, STAU2, STEAP4, STIM2, STK17A, STK3, STK39, STN1, STOM, STON1, STON2, STRN, STRN3, STT3B, STX17, STXBP3, SUCLG2, SUCO, SUDS3, SUGT1, SUMF1, SUN1, SUOX, SUPT3H, SVIL, SWT1, SYCP2, SYDE2, SYF2, SYNC, SYNJ2, SYNJ2BP, SYPL1, TADA1, TADA2B, TAF1B, TAF2, TAF4, TAF7, TAF9B, TANC1, TANK, TASOR, TASP1, TATDN3, TAX1BP1, TBC1D1, TBC1D15, TBC1D19, TBC1D20, TBC1D24, TBC1D8B, TBCEL, TBL1X, TBL1XR1, TBX4, TBX5, TCAF2, TCAIM, TCEA1, TCEAL8, TCF12, TCTN2, TDRD3, TENT2, TERF1, TERF2, TFAM, TGDS, TGFB2, TGFBR3, THAP1, THAP12, THAP2, THAP5, THAP6, THAP9, THNSL1, THRB, THUMPD1, THUMPD3, TIAL1, TIFA, TIGD2, TIMM10B, TIPARP, TLK1, TLR3, TLR5, TM2D1, TM7SF3, TM9SF3, TMBIM6, TMCO1, TMED2, TMED4, TMED5, TMEM106B, TMEM116, TMEM123, TMEM126B, TMEM128, TMEM135, TMEM150C, TMEM167A, TMEM167B, TMEM168, TMEM182, TMEM209, TMEM230, TMEM242, TMEM243, TMEM26, TMEM263, TMEM267, TMEM33, TMEM38B, TMEM41B, TMEM43, TMEM50A, TMEM50B, TMEM64, TMEM67, TMEM68, TMEM87A, TMEM87B, TMEM9B, TMOD3, TMTC3, TMTC4, TMUB2, TMX1, TMX3, TNFAIP3, TNFSF18, TNFSF4, TNKS2, TNRC6C, TOB2, TOMM70, TOP1, TOP2B, TOPORS, TOR1AIP1, TOR1AIP2, TP53I11, TP53INP1, TPMT, TRA2A, TRAM1, TRAPPC13, TRIM37, TRIM39, TRIM4, TRIM45, TRIM5, TRIM6, TRIM68, TRIM8, TRIP4, TRMO, TRMT10A, TRMT11, TRMT1L, TRMT2B, TRMT61B, TRNT1, TRUB1, TSLIG2, TSLIG3B, TSNAX, TSPAN13, TSPAN31, TTC19, TTC28, TTC39B, TTC5, TTF1, TTL, TUBD1, TUBE1, TUBGCP5, TUT7, TVP23B, TWF1, TWSG1, TXNDC11, TXNDC16, TXNIP, TXNL1, TYW1, TYW3, UBA3, UBA5, UBAP2L, UBE2B, UBE2D3, UBE2E3, UBE2G2, UBE2H, UBE2J1, UBE2K, UBE2Q2, UBE2W, UBLCP1, UBQLN2, UBR3, UBR7, UBTD2, UBXN4, UBXN8, UCHL5, UEVLD, UFL1, UFM1, UFSP2, UGCG, UGDH, UGP2, UHMK1, ULK2, UNC119B, UNC50, UQCC1, URI1, USO1, USP13, USP14, USP16, USP25, USP30, USP33, USP4, USP40, USP46, USP47, USP53, USP6NL, UTP20, UTP23, UXS1, VAMP3, VAMP4, VAPA, VAV2, VAV3, VCF1, VEZF1, VEZT, VIPAS39, VIRMA, VMP1, VPS26A, VPS26C, VPS35, VPS41, VPS45, VPS4B, VPS54, VTA1, VWDE, WAC, WAPL, WBP1L, WBP4, WDFY1, WDR19, WDR20, WDR31, WDR35, WDR41, WDR48, WDR5B, WDR82, WDR89, WDSUB1, WIF1, WWP1, XIAP, XPA, XPNPEP1, XPOT, XPR1, XRN2, YAF2, YES1, YIPF4, YIPF5, YIPF6, YME1L1, YPEL1, YPEL5, YTHDC1, YTHDF3, YWHAH, YY1, ZBED11, ZBED5, ZBED8L, ZBTB1, ZBTB11, ZBTB14, ZBTB18, ZBTB33, ZBTB41, ZBTB49, ZBTB6, ZBTB8A, ZC2HC1A, ZC3H14, ZC3HC1, ZCCHC10, ZCCHC4, ZCCHC7, ZCRB1, ZDHHC17, ZDHHC5, ZDHHC6, ZFAND1, ZFAND4, ZFAND5, ZFAND6, ZFP1, ZFP14, ZFP3, ZFP62, ZFP90, ZFP91, ZFR, ZFTA, ZFYVE9, ZHX2, ZKSCAN2, ZKSCAN4, ZKSCAN5, ZKSCAN7, ZMPSTE24, ZMYM1, ZMYM4, ZMYM5, ZMYND11, ZNF112, ZNF12, ZNF132, ZNF136, ZNF14, ZNF140, ZNF143, ZNF146, ZNF148, ZNF154, ZNF175, ZNF18, ZNF180, ZNF181, ZNF189, ZNF197, ZNF2, ZNF222, ZNF226, ZNF227, ZNF230, ZNF24, ZNF250, ZNF253, ZNF254, ZNF260, ZNF268, ZNF275, ZNF277, ZNF28, ZNF30, ZNF302, ZNF304, ZNF311, ZNF320, ZNF322, ZNF329, ZNF331, ZNF33B, ZNF34, ZNF346, ZNF347, ZNF350, ZNF354A, ZNF354C, ZNF383, ZNF391, ZNF395, ZNF420, ZNF426, ZNF429, ZNF43, ZNF432, ZNF436, ZNF438, ZNF441, ZNF449, ZNF461, ZNF468, ZNF480, ZNF486, ZNF491, ZNF501, ZNF502, ZNF507, ZNF510, ZNF512, ZNF518B, ZNF521, ZNF527, ZNF548, ZNF554, ZNF559, ZNF561, ZNF563, ZNF566, ZNF567, ZNF571, ZNF585B, ZNF595, ZNF596, ZNF597, ZNF599, ZNF606, ZNF613, ZNF614, ZNF615, ZNF616, ZNF624, ZNF627, ZNF638, ZNF639, ZNF644, ZNF649, ZNF655, ZNF662, ZNF664, ZNF675, ZNF680, ZNF684, ZNF713, ZNF721, ZNF727, ZNF737, ZNF740, ZNF75A, ZNF75D, ZNF761, ZNF766, ZNF776, ZNF778, ZNF780A, ZNF790, ZNF816, ZNF823, ZNF827, ZNF836, ZNF845, ZNF85, ZNF879, ZNF888, ZNG1B, ZNHIT6, ZSCAN12, ZSCAN21, ZSCAN26, ZSCAN31, ZSCAN32, ZSCAN9, ZUP1, ZXDA, ZZZ3
Column: 13062_2025_598_MOESM2_ESM.xlsx-Table_S7_cluster_genes_PanCan-clst_23

Genes (6): MT1E, MT1F, MT1G, MT1M, MT1X, MT2A
Column: 13062_2025_598_MOESM2_ESM.xlsx-Table_S7_cluster_genes_PanCan-clst_24

Genes (66): ACP3, ACSM1, ADRB1, ALDH1A3, ANO7, ARG2, BEND4, BPIFB2, CEACAM20, CFAP69, CHRM1, CHRNA2, CPNE4, CREB3L4, CWH43, DNAH5, DNASE2B, EVX1, FFAR2, FOLH1, GJC3, GREB1, GRIN3A, HOMER2, HOXA10, HOXA11, HOXA13, HOXA2, HOXA3, HOXA5, HOXA7, HOXA9, HOXB13, KCNH6, KLK15, KLK2, KLK3, KLK4, LRRC26, MESP1, MSMB, NKX3-1, NWD1, OR51E1, OR51E2, PAGE4, PERCC1, PLA2G2A, PRAC1, PRAC2, RAB3B, RDH11, RFPL2, RLN1, SLC2A12, SLC30A4, SLC45A3, SORD, SOX14, STEAP2, TDRD1, TMEFF2, TRPM8, TRPV6, TTC6, UPK3A
Column: 13062_2025_598_MOESM2_ESM.xlsx-Table_S7_cluster_genes_PanCan-clst_26

Genes (100): AK7, AK8, AQP5, ARMC3, ASRGL1, B9D1, BEST4, C6orf118, C7orf57, CAPS, CAPSL, CCDC33, CCDC40, CDC20B, CDHR3, CDHR4, CFAP141, CFAP144, CFAP184, CFAP210, CFAP221, CFAP276, CFAP43, CFAP45, CFAP52, CFAP53, CFAP57, CFAP73, CFAP77, CFAP90, CFAP96, CIBAR2, CIMAP3, CIMIP1, CIMIP2B, CLXN, DNAAF1, DNAAF11, DNAAF3, DNAI1, DNAI3, DNAI4, DNAI7, DNALI1, DRC1, DRC10, DRC12, DRC4, DRC7, DYDC2, DYNLRB2, ERICH2, FAM216B, FAM81B, FBXO16, FOXJ1, FOXN4, IFT140, IQCK, KLHDC9, LDLRAD1, LIAT1, LRRC23, LRRC43, LRRC46, LRRC71, MDH1B, MORN5, NEK11, NME5, ODAD1, ODAD4, OSCP1, PIERCE1, PIERCE2, PPIL6, PRR29, RAB36, RIBC1, ROPN1L, RSPH1, RSPH4A, SCGB1A1, SNTN, SPA17, SPAG8, SPEF1, SPMIP6, STMND1, STOML3, TCTN1, TEKT1, TEKT2, TSNAXIP1, TUBA4B, VWA3A, WDR38, ZMYND10, ZMYND12, ZNF474
Column: 13062_2025_598_MOESM2_ESM.xlsx-Table_S7_cluster_genes_PanCan-clst_29

Genes (6): CCDC8, CLCNKB, CTF1, DRC11, EVC2, RAB34
Column: 13062_2025_598_MOESM2_ESM.xlsx-Table_S7_cluster_genes_PanCan-clst_30

Genes (252): A2M, ABCC9, ABI3BP, ABLIM3, ACAN, ACE, ACKR1, ACVRL1, ADAMTS1, ADAMTS5, ADAMTS9, ADAMTSL3, ADCY4, ADGRF5, ADGRL2, ADGRL4, ADRA1B, ADRA2B, ADSS1, AFAP1L1, ALPK3, ANGPT2, ANGPTL4, APBB2, APLNR, APOLD1, AQP1, ARAP3, ARHGAP29, ARHGEF15, AVPR1A, B3GNT9, BCL6B, BMX, BTNL9, C11orf96, C7, CADPS2, CALCRL, CAVIN2, CCM2L, CD300LG, CD34, CD93, CDH13, CDH5, CGNL1, CLEC14A, CLEC3B, COL21A1, COX4I2, COX7A1, COXFA4L2, CPQ, CSPG4, CX3CL1, CYGB, CYYR1, DEPP1, DIPK2B, DLC1, DLL4, DOCK6, DYSF, EBF1, EBF2, EBF3, ECE1, ECSCR, EGFL7, EMCN, ENG, ENPP2, EPAS1, EPHA3, ESAM, ESM1, EXOC3L1, EXOC3L2, F2RL3, FABP4, FAM110D, FAM167B, FAT4, FATE1, FCN3, FGD5, FHL5, FILIP1, FLT1, FLT4, FOXC2, FOXS1, FRZB, FZD4, GADD45B, GALNT18, GDF6, GGT5, GIPC3, GJA4, GJA5, GJC1, GNA14, GNG11, GPIHBP1, GPR176, GPR4, GRK5, HECW2, HEG1, HEYL, HRC, HSPA12B, HYAL2, IGFBP5, IGFBP7, IL33, IL34, INHBB, INMT, INSR, ITGA1, ITIH5, JCAD, KANK2, KANK3, KCNE4, KCNJ2, KCNJ8, KDR, KISS1R, LAMB2, LAMC3, LDB2, LHFPL6, LIMS2, LRRC32, LRRN4CL, LYVE1, LZTS1, MAP3K7CL, MCAM, MEOX2, MMRN2, MXRA7, MYCT1, NGF, NGFR, NHERF2, NOS3, NOTCH4, NPR1, NPY1R, NRP1, NRP2, NTN4, OLFML2A, PALMD, PARM1, PCDH12, PDE1A, PDE3A, PDGFB, PDGFD, PDK4, PEAR1, PGF, PHLDA1, PLAAT3, PLAC9, PLPP1, PLPP3, PLVAP, PLXDC1, PMP22, PODXL, PPP1R3B, PPP1R3C, PREX2, PRND, PROS1, PTGER3, PTP4A3, PTPRB, PTPRG, PTPRM, RAI2, RAMP2, RAMP3, RAPGEF5, RARA, RASD2, RASGRF2, RASIP1, RBP7, RCAN2, REM1, RERG, RHOB, RHOJ, RNF152, ROBO4, S1PR1, SCN4A, SDC2, SEMA3G, SHANK3, SHE, SHISA3, SHROOM4, SLC1A1, SLC41A2, SLC7A2, SLCO2A1, SLIT3, SMAD7, SORBS2, SOX18, SPAAR, SPRY1, SPRY4, SRPX, STARD13, STC1, SYNPO, TBX2, TBXA2R, TEK, THSD7B, THY1, TIE1, TIMP2, TLL1, TM4SF18, TMEM204, TMEM233, TMEM255B, TMEM47, TMEM88, TMTC1, TNS1, TNS2, TNXB, TRPC6, TSPAN18, UACA, UNC5B, USHBP1, VEGFA, VSTM4, VWF
Column: 13062_2025_598_MOESM2_ESM.xlsx-Table_S7_cluster_genes_PanCan-clst_31

Paper: PMC11753169 (part 3 of 12)
